Gene lists read by software from the paper's tables and supplementary files (Rummagene). Names were converted to human gene symbols, whatever the organism studied; row order is not kept.

Genes (334): AQR SEC61B TMEM258 ASXL2 CEP350 DNAJB6 PGAP3 PYM1 MZT2A SURF1 YIPF6 ZNF283 PSMD9 COCH MITD1 NAPEPLD UBR4 ZBED6 TSSC4 PIP5KL1 TMEM134 JAK3 ELOVL1 MRPS35 XRN1 ZNF483 TMEM256 TEC PHF5A C19orf53 FCGR1A ZNF511 SHPRH ZNF581 AVIL CHCHD6 ZNF81 UBB MAPK11 CD207 COL9A2 VMA22 TMEM14C PCNX4 UBR2 TRNT1 IL31RA PKN2 GBP5 PRDM10 CHD1 ZNFX1 TCN1 PAQR7 RPE EGR1 STX16 ACTR1B UBL7 CREBBP HBA2 XCR1 HSD17B10 RPL7A SLC35E2B TBCK BANP ZNF235 ZKSCAN1 PUM1 EPG5 HRH4 MFNG PRKDC ZNF397 DIS3 PXYLP1 ZNF16 NSD1 IFT52 RESF1 DTD1 ZNF207 TCTA SON BAZ1A TOP1 NFAT5 TAS2R4 ALG5 ASB2 ANKHD1 SF3B5 HINT2 MYH3 DTX3L PGAP1 KIAA1958 VPS37A ATF4 POP7 LSM2 SDS ZNF594 EGR3 LPIN2 GBP4 IGF2BP3 H1-4 YLPM1 SBNO1 SFTPD ATR MON2 KRIT1 ZNF655 POLR2F MAEA HORMAD1 CDK12 CARD8 UBN2 ANKFY1 MIA3 CHD8 TMEM131L SNRPB DCTPP1 ENHO EHMT1 SUPT20H RPGR JMJD1C RIF1 NAXE MSH4 TOMM22 EYA3 TMEM131 HTR3A CNPPD1 ARL2BP NBAS ZNF12 N4BP2 LPP NUP98 ABCA13 RANBP2 ATP5MC2 NCBP1 TAP2 LMTK2 TRAPPC2L ASH1L UBA52 GPR135 ARID2 GPR155 AKR1B1 TIMM10B NCAPH CCDC24 MAVS UTS2 KREMEN1 ST20-MTHFS HCST DYNC1H1 WNT3 BMAL2 DENND2B CDK4 MCM4 DCTN3 TASOR2 SMCHD1 SPRY3 USP42 MCM5 SPRYD4 MED26 RPS16 TBC1D25 TCEANC2 HECTD1 VPS13B ILDR1 CREB5 UGGT1 SSPN PHF20L1 EIF3K ANXA3 SHISAL2A FBXO22 DEPTOR DCTD KMT2C EXOSC3 AKAP9 RNF213 ALYREF PRRC2C COPZ1 THAP11 TTC14 KMT2A EP400 RUNX1 RBM33 ZNF91 GPATCH2L C8orf58 LTF IL33R NUP85 TM2D3 MGA PRR14L LUZP1 NABP1 CXCL9 MS4A3 DOCK8 ZFC3H1 RPS19 ICE1 H4C16 XAF1 FRYL DGKH SNRNP25 LARS1 DDX60L COQ8B BORCS5 ZNF66 SETX POU5F2 FCER1A VPS13D POLR2A FER NTMT1 SAFB2 HUWE1 SAMD9 ITGB8 COX4I1 HERC4 ZBTB32 PARM1 NSMCE3 RBM5 CEMIP2 FAU BIRC6 ZNF141 COX7C HSCB NDUFA8 NDUFA2 NIPBL GPS1 METTL6 KANSL1L ZNF586 SMO ERMP1 CUTA TBC1D31 TRIM56 APOL6 CHCHD2 CLC DDI2 SNU13 ZNF852 COX7A2 SPEN ZNF891 ZNF780B RPS6KA5 RPL29 NCBP2AS2 TRMT112 KHK TRIM14 PSMD13 NCKAP5 SMG1 RNASEL POLR2I IER2 LCOR OTUD7A BRK1 TAF1 STAT1 PLGLB1 PRMT1 ZFAND2B MYCBP2 ZNF234 DNAJC28 GATA2 ZNF281 FBXW9 TK1 ALG11 ZNF638 BPTF MCM2 MDN1 TUBD1 STAT3 RASA4B ANKRD17 CD1C N4BP2L2 BDP1 VPS13C ACTR3C HNRNPL WRAP53 PPIAL4G TNRC6A NDUFB8 PPP1R12B SPNS3 RPL35 NHP2 EMP3
Column: Table2.xlsx-DEGs-Complete_list_of_differentially_expressed_transcripts

Genes (13): SLC4A1 HBB SELENBP1 ALAS2 ANXA3 HBD HBA1 DEFA3 CA1 PHOSPHO1 CAMP HBA2 LTF
Column: Table4.xlsx-Dyspnea-Complete_list_of_differentially_expressed_genes_correlated_to_dyspnea_in_the_patient_group; Table4.xlsx-Dyspnea-Unnamed_1

Paper: PMC12162955
